Paper: PMC11704194 (part 3 of 6)
Gene lists read by software from the paper's tables and supplementary files (Rummagene). Names were converted to human gene symbols, whatever the organism studied; row order is not kept.

Column: 41421_2024_742_MOESM2_ESM.xlsx-Supplenebtary_Table_2d-10q23_31_1
Genes (586): A1CF, ABCC2, ABI1, ABLIM1, ACBD5, ACBD7, ACSL5, ACSM6, ACTA2, ACTR1A, ADAMTS14, ADARB2, ADD3, ADIRF, ADK, ADO, ADRA2A, ADRB1, AFAP1L2, AGAP4, AGAP5, AGAP6, AGAP9, AIFM2, AKR1C1, AKR1C2, AKR1C3, AKR1C4, AKR1C8, AKR1E2, ALDH18A1, ALOX5, ANAPC16, ANK3, ANKRD1, ANKRD16, ANKRD2, ANKRD22, ANKRD26, ANKRD30A, ANTXRL, ANXA11, ANXA7, ANXA8, ANXA8L1, AP3M1, APBB1IP, ARHGAP12, ARHGAP19, ARHGAP21, ARHGAP22, ARID5B, ARL3, ARL5B, ARMC3, ARMH3, AS3MT, ASAH2, ASAH2B, ASB13, ASCC1, ATAD1, ATOH7, ATP5F1C, ATP5MK, ATRNL1, AVPI1, BAMBI, BBIP1, BEND7, BICC1, BLNK, BLOC1S2, BMI1, BMPR1A, BMS1, BORCS7, BTAF1, BTRC, C10orf105, C10orf53, C10orf62, C10orf67, C10orf71, C10orf95, C1QL3, CABCOCO1, CACNB2, CALHM1, CALHM2, CALHM3, CALML3, CALML5, CAMK1D, CAMK2G, CASP7, CC2D2B, CCAR1, CCDC172, CCDC186, CCDC3, CCDC6, CCDC7, CCNJ, CCNY, CCSER2, CDC123, CDH23, CDHR1, CDK1, CDNF, CELF2, CEP55, CFAP43, CFAP58, CFAP70, CH25H, CHAT, CHCHD1, CHST3, CHUK, CISD1, CNNM1, CNNM2, COL13A1, COL17A1, COMMD3, COMMD3-BMI1, COMTD1, COX15, CPEB3, CPN1, CREM, CRTAC1, CSGALNACT2, CSTF2T, CTNNA3, CUBN, CUEDC2, CUL2, CUTC, CWF19L1, CXCL12, CYP17A1, CYP26A1, CYP26C1, CYP2C18, CYP2C19, CYP2C8, CYP2C9, DCLRE1A, DCLRE1C, DDIT4, DDX21, DDX50, DEPP1, DHTKD1, DIP2C, DKK1, DLG5, DNA2, DNAJB12, DNAJC1, DNAJC12, DNAJC9, DNMBP, DNTT, DPCD, DRGX, DUSP29, DUSP5, DYDC1, DYDC2, EBLN1, ECD, ECHDC3, EGR2, EIF4EBP2, EIF5AL1, ELOVL3, ENKUR, ENTPD1, ENTPD7, EPC1, ERCC6, ERLIN1, EXOC6, EXOSC1, FAM107B, FAM13C, FAM149B1, FAM170B, FAM171A1, FAM241B, FAM25A, FAM25C, FAM25G, FAS, FBH1, FBXL15, FBXW4, FFAR4, FGF8, FGFBP3, FHIP2A, FRA10AC1, FRAT1, FRAT2, FRMD4A, FRMPD2, FXYD4, FZD8, GAD2, GATA3, GBF1, GDF10, GDF2, GDI2, GFRA1, GHITM, GJD4, GLUD1, GOLGA7B, GOT1, GPAM, GPR158, GPR15LG, GPRIN2, GRID1, GSTO1, GSTO2, GTPBP4, HABP2, HACD1, HECTD2, HELLS, HERC4, HHEX, HIF1AN, HK1, HKDC1, HNRNPF, HNRNPH3, HOGA1, HPS1, HPS6, HPSE2, HSPA14, HTR7, IDE, IDI1, IDI2, IFIT1, IFIT1B, IFIT2, IFIT3, IFIT5, IL15RA, IL2RA, INA, IPMK, ITGA8, ITGB1, ITIH2, ITIH5, ITPRIP, JCAD, JMJD1C, KAT6B, KAZALD1, KCNIP2, KCNMA1, KIAA1217, KIF11, KIF20B, KIF5B, KIFBP, KIN, KLF6, KLLN, LARP4B, LBX1, LCOR, LDB1, LDB3, LGI1, LIPA, LIPF, LIPJ, LIPK, LIPM, LIPN, LOXL4, LRIT1, LRIT2, LRMDA, LRRC18, LRRC20, LRRTM3, LYZL1, LYZL2, LZTS2, MACROH2A2, MAP3K8, MAPK8, MARVELD1, MASTL, MAT1A, MBL2, MCM10, MCU, MEIG1, MICU1, MINDY3, MINPP1, MKX, MLLT10, MMRN2, MMS19, MORN4, MPP7, MRC1, MRPL43, MRPS16, MSMB, MSRB2, MSS51, MTPAP, MXI1, MYO3A, MYOF, MYOZ1, MYPN, NCOA4, NDST2, NDUFB8, NEBL, NET1, NEURL1, NEUROG3, NFKB2, NHLRC2, NKX2-3, NMT2, NOC3L, NODAL, NOLC1, NPFFR1, NPM3, NRAP, NRBF2, NRG3, NRP1, NSUN6, NT5C2, NUDT13, NUDT5, NUTM2A, NUTM2D, ODAD2, OGA, OGDHL, OIT3, OLAH, OPALIN, OPN4, OPTN, OR13A1, OTUD1, P4HA1, PALD1, PANK1, PAPSS2, PARD3, PARG, PAX2, PBLD, PCBD1, PCDH15, PCGF5, PCGF6, PDCD11, PDCD4, PDE6C, PDLIM1, PDSS1, PDZD7, PFKFB3, PFKP, PGAM1, PGBD3, PHYH, PHYHIPL, PI4K2A, PIK3AP1, PIP4K2A, PITRM1, PITX3, PKD2L1, PLA2G12B, PLAC9, PLAU, PLCE1, PLEKHS1, PLXDC2, PNLIPRP3, POFUT4, POLL, POLR3A, PPA1, PPIF, PPP1R3C, PPP3CB, PPRC1, PRF1, PRKCQ, PRKG1, PROSER2, PRPF18, PRTFDC1, PRXL2A, PSAP, PSD, PTCHD3, PTEN, PTER, PTF1A, PTPN20, PYROXD2, R3HCC1L, RAB18, RASGEF1A, RASSF4, RBM17, RBM20, RBP3, RBP4, REEP3, RET, RGR, RHOBTB1, RNLS, RPP30, RPP38, RPS24, RRP12, RSU1, RTKN2, RUFY2, SAMD8, SAR1A, SCD, SEC24C, SEC31B, SEC61A2, SEMA4G, SEPHS1, SFMBT2, SFR1, SFRP5, SFTPA1, SFTPA2, SFTPD, SFXN2, SFXN3, SGMS1, SGPL1, SH2D4B, SH3PXD2A, SHLD2, SHOC2, SIRT1, SKIDA1, SLC16A12, SLC16A9, SLC18A3, SLC25A16, SLC25A28, SLC29A3, SLC35G1, SLC39A12, SLC68A1, SLF2, SLIT1, SLK, SMC3, SMNDC1, SNCG, SORBS1, SORCS1, SORCS3, SPAG6, SPOCK2, SRGN, ST8SIA6, STAM, STAMBPL1, STN1, STOX1, SUFU, SUPV3L1, SUV39H2, SVIL, SYNPO2L, SYT15, TACR2, TAF3, TAF5, TASOR2, TBATA, TBC1D12, TCF7L2, TCTN3, TDRD1, TECTB, TET1, TFAM, THNSL1, TIMM23, TLL2, TLX1, TM9SF3, TMEM236, TMEM26, TMEM273, TMEM72, TNKS2, TRDMT1, TRIM8, TRUB1, TSPAN14, TSPAN15, TUBAL3, TUBB8, TYSND1, UBE2D1, UBTD1, UCMA, UCN3, UNC5B, UPF2, USP54, USP6NL, VCL, VDAC2, VIM, VPS26A, VSIR, VSTM4, VTI1A, VWA2, WAC, WAPL, WASHC2A, WASHC2C, WBP1L, WDFY4, WDR37, WNT8B, XPNPEP1, YME1L1, ZCCHC24, ZDHHC16, ZDHHC6, ZEB1, ZFAND4, ZFYVE27, ZMIZ1, ZMYND11, ZNF22, ZNF239, ZNF248, ZNF25, ZNF32, ZNF33A, ZNF33B, ZNF365, ZNF37A, ZNF438, ZNF485, ZNF487, ZNF488, ZNF503, ZNF518A, ZSWIM8, ZWINT

Column: 41421_2024_742_MOESM2_ESM.xlsx-Supplenebtary_Table_2d-13q12_11
Genes (178): AKAP11, ALG11, ALG5, ALOX5AP, AMER2, ARL11, ATP12A, ATP7B, ATP8A2, B3GLCT, BRCA2, C1QTNF9, C1QTNF9B, CAB39L, CBY2, CCDC122, CCDC169, CCDC169-SOHLH2, CCDC70, CCNA1, CDADC1, CDK8, CDX2, COG3, COG6, CPAP, CPB2, CRYL1, CSNK1A1L, CYSLTR2, DCLK1, DGKH, DHRS12, DLEU7, DNAJC15, EBPL, EEF1AKMT1, ELF1, ENOX1, EPSTI1, ERICH6B, ESD, EXOSC8, FAM124A, FAM216B, FGF9, FLT1, FLT3, FNDC3A, FOXO1, FREM2, FRY, GJA3, GJB2, GJB6, GPALPP1, GPR12, GSX1, GTF2F2, GTF3A, HMGB1, HSPH1, HTR2A, IFT88, IL17D, INTS6, ITM2B, KATNAL1, KBTBD6, KBTBD7, KCNRG, KCTD4, KL, KPNA3, LACC1, LATS2, LCP1, LHFPL6, LNX2, LPAR6, LRCH1, MAB21L1, MED4, MEDAG, MICU2, MIPEP, MLNR, MPHOSPH8, MRPL57, MRPS31, MTIF3, MTMR6, MTRF1, MTUS2, N4BP2L1, N4BP2L2, NAA16, NBEA, NEK3, NEK5, NHLRC3, NUDT15, NUFIP1, NUP58, PABPC3, PAN3, PARP4, PDS5B, PDX1, PHF11, POLR1D, POMP, POSTN, PROSER1, PSPC1, RASL11A, RB1, RCBTB1, RCBTB2, RFC3, RFXAP, RGCC, RNASEH2B, RNF17, RNF6, RPL21, RUBCNL, RXFP2, SACS, SAP18, SERP2, SERPINE3, SERTM1, SETDB2, SGCG, SHISA2, SIAH3, SKA3, SLC25A15, SLC25A30, SLC46A3, SLC7A1, SMAD9, SOHLH2, SPART, SPATA13, SPRYD7, STARD13, STOML3, SUCLA2, SUPT20H, TEX26, TMEM272, TNFRSF19, TNFSF11, TPT1, TPTE2, TRIM13, TRPC4, TSC22D1, TTL, TUBA3C, UBL3, UFM1, URAD, USP12, USPL1, UTP14C, VWA8, WASF3, WBP4, WDFY2, XPO4, ZAR1L, ZC3H13, ZDHHC20, ZMYM2, ZMYM5

Column: 41421_2024_742_MOESM2_ESM.xlsx-Supplenebtary_Table_2d-1p22_2
Genes (870): ABCA4, ABCD3, ABL2, ACADM, ACBD6, ACKR1, ACP6, ADAM15, ADAM30, ADAMTS4, ADAMTSL4, ADAR, ADCY10, ADGRL2, ADGRL4, ADORA3, AGL, AHCYL1, AIM2, AK4, AK5, AKNAD1, ALDH9A1, ALG14, ALG6, ALX3, AMIGO1, AMPD1, AMPD2, AMY1A, AMY1B, AMY1C, AMY2A, AMY2B, ANGPTL1, ANGPTL3, ANKRD13C, ANKRD34A, ANKRD35, ANKRD45, ANP32E, ANXA9, AP4B1, APCS, APH1A, APOA2, APOBEC4, AQP10, ARHGAP29, ARHGAP30, ARHGEF11, ARHGEF2, ARNT, ARPC5, ASB17, ASH1L, ASTN1, ATF6, ATG4C, ATP1A1, ATP1A2, ATP1A4, ATP1B1, ATP5PB, ATP8B2, ATXN7L2, AXDND1, B3GALT2, B4GALT3, BARHL2, BCAN, BCAR3, BCAS2, BCL10, BCL2L15, BCL9, BGLAP, BLZF1, BNIPL, BOLA1, BRDT, BRINP2, BRINP3, BTBD8, C1orf105, C1orf141, C1orf146, C1orf162, C1orf21, C1orf226, C1orf52, C1orf54, C1orf56, C1orf87, C2CD4D, CA14, CACHD1, CACNA1E, CACYBP, CADM3, CAPZA1, CASQ1, CASQ2, CCDC18, CCDC181, CCDC190, CCN1, CCT3, CD101, CD160, CD1A, CD1B, CD1C, CD1D, CD1E, CD2, CD244, CD247, CD48, CD53, CD58, CD5L, CD84, CDC14A, CDC42SE1, CDC7, CDC73, CELF3, CELSR2, CENPL, CEP350, CEPT1, CERS2, CFAP126, CFAP141, CFAP276, CFAP45, CGN, CHD1L, CHI3L2, CHIA, CHRNB2, CHTOP, CIART, CIMAP3, CKS1B, CLCA1, CLCA2, CLCA4, CLCC1, CLK2, CNN3, COL11A1, COL24A1, COLGALT2, COP1, COPA, CRABP2, CRCT1, CREB3L4, CREG1, CRNN, CRP, CRTC2, CRYZ, CSDE1, CSF1, CTBS, CTH, CTSK, CTSS, CTTNBP2NL, CYB561D1, CYP2J2, DAB1, DAP3, DARS2, DBT, DCAF6, DCAF8, DCLRE1B, DCST1, DCST2, DDAH1, DDR2, DDX20, DEDD, DENND2C, DENND2D, DENND4B, DEPDC1, DHX9, DIPK1A, DIRAS3, DNAI3, DNAI4, DNAJB4, DNAJC6, DNASE2B, DNM3, DNTTIP2, DOCK7, DPH5, DPM3, DPT, DPYD, DR1, DRAM2, DUSP12, DUSP23, DYNLT5, ECM1, EDEM3, EEIG2, EFCAB7, EFNA1, EFNA3, EFNA4, ELAPOR1, ENSA, ENTREP3, EPHX4, EPS8L3, ERICH3, ETV3, ETV3L, EVI5, EXTL2, F11R, F3, F5, FAM163A, FAM20B, FAM78B, FASLG, FCER1A, FCER1G, FCGR1A, FCGR2A, FCGR2B, FCGR2C, FCGR3A, FCGR3B, FCRL1, FCRL2, FCRL3, FCRL4, FCRL5, FCRL6, FCRLA, FCRLB, FDPS, FGGY, FIRRM, FLAD1, FLG, FLG2, FMO1, FMO2, FMO3, FMO4, FMO5, FNBP1L, FNDC7, FOXD3, FPGT, FPGT-TNNI3K, FRRS1, FUBP1, GABPB2, GADD45A, GATAD2B, GBA1, GBP1, GBP2, GBP3, GBP4, GBP5, GBP6, GBP7, GCLM, GDAP2, GFI1, GIPC2, GJA5, GJA8, GLMN, GLMP, GLRX2, GLUL, GNAI3, GNAT2, GNG12, GNG5, GOLPH3L, GON4L, GORAB, GPA33, GPATCH4, GPHRA, GPHRB, GPR161, GPR52, GPR61, GPR88, GPSM2, GSTM1, GSTM2, GSTM3, GSTM4, GSTM5, GTF2B, H2AC18, H2AC19, H2AC20, H2AC21, H2BC18, H2BC21, H3C13, H3C14, H3C15, H4C14, H4C15, HAO2, HAPLN2, HAX1, HCN3, HDGF, HENMT1, HFM1, HIPK1, HJV, HMCN1, HMGCS2, HOOK1, HORMAD1, HRNR, HS2ST1, HSD17B7, HSD3B1, HSD3B2, HSPA6, IER5, IFI16, IFI44, IFI44L, IGSF3, IGSF8, IGSF9, IL12RB2, IL23R, IL6R, ILDR2, ILF2, INKA2, INSL5, INSRR, INTS3, IQGAP3, ISG20L2, ITGA10, ITGB3BP, ITLN1, ITLN2, IVL, IVNS1ABP, JAK1, JTB, JUN, KANK4, KCNA10, KCNA2, KCNA3, KCNC4, KCND3, KCNJ10, KCNJ9, KCNN3, KHDC4, KIAA0040, KIAA1614, KIFAP3, KIRREL1, KLHDC9, KLHL20, KPLCE, KPRP, KRTCAP2, KYAT3, L1TD1, LAMC1, LAMC2, LAMTOR2, LAMTOR5, LCE1A, LCE1B, LCE1C, LCE1D, LCE1E, LCE1F, LCE2A, LCE2B, LCE2C, LCE2D, LCE3A, LCE3B, LCE3C, LCE3D, LCE3E, LCE4A, LCE5A, LCE6A, LELP1, LENEP, LEPR, LEPROT, LHX4, LHX8, LINGO4, LIX1L, LMNA, LMO4, LMX1A, LPAR3, LRIF1, LRIG2, LRRC39, LRRC40, LRRC52, LRRC7, LRRC71, LRRC8B, LRRC8C, LRRC8D, LRRIQ3, LTAP1, LY9, LYSMD1, MAB21L3, MAEL, MAGI3, MAN1A2, MCL1, MCOLN2, MCOLN3, MEF2D, METTL13, METTL18, METTL25B, MEX3A, MGST3, MIER1, MIGA1, MINDY1, MLLT11, MNDA, MOV10, MPC2, MPZ, MPZL1, MR1, MROH9, MRPL24, MRPL9, MRPS14, MRPS21, MSH4, MSTO1, MTF2, MTMR11, MTX1, MUC1, MYBPHL, MYOC, MYSM1, NAXE, NBPF10, NBPF11, NBPF14, NBPF15, NBPF4, NBPF6, NBPF9, NCF2, NCSTN, NDUFS2, NECTIN4, NEGR1, NES, NEXN, NFIA, NGF, NHLH1, NHLH2, NIBAN1, NIT1, NME7, NMNAT2, NOS1AP, NOTCH2, NPHS2, NPL, NPR1, NR1I3, NRAS, NTMT2, NTNG1, NTRK1, NUDT17, NUF2, NUP210L, OAZ3, ODF2L, ODR4, OLFM3, OLFML2B, OLFML3, OMA1, OR10J1, OR10J5, OR10K1, OR10K2, OR10R2, OR10T2, OR10X1, OR10Z1, OR6K2, OR6K3, OR6K6, OR6N1, OR6N2, OR6P1, OR6Y1, OTUD7B, OVGP1, PALMD, PAPPA2, PAQR6, PATJ, PBX1, PBXIP1, PCP4L1, PDC, PDE4B, PDE4DIP, PDZK1, PEA15, PEAR1, PEX11B, PEX19, PFDN2, PGLYRP3, PGLYRP4, PGM1, PHGDH, PHTF1, PI4KB, PIAS3, PIGC, PIGK, PIGM, PIP5K1A, PKLR, PKN2, PLA2G4A, PLEKHO1, PLPPR4, PLPPR5, PMF1, PMF1-BGLAP, PMVK, POGK, POGZ, POLR3C, POLR3GL, POU2F1, POU5F1B, PPIAL4A, PPIAL4C, PPIAL4D, PPIAL4E, PPIAL4F, PPIAL4G, PPM1J, PPOX, PRCC, PRDX6, PRG4, PRKAB2, PRKACB, PRMT6, PROK1, PRPF3, PRPF38B, PRR9, PRRC2C, PRRX1, PRUNE1, PSMA5, PSMB4, PSMD4, PSRC1, PTBP2, PTGER3, PTGFR, PTGFRN, PTGS2, PTPN22, PYGO2, PYHIN1, QSOX1, RAB13, RAB25, RABGAP1L, RABGGTB, RALGPS2, RAP1A, RASAL2, RAVER2, RBM15, RBM8A, RBMXL1, RC3H1, RCSD1, REG4, RFX5, RGL1, RGS1, RGS13, RGS16, RGS18, RGS2, RGS21, RGS4, RGS5, RGS8, RGSL1, RHBG, RHOC, RIIAD1, RIT1, RNASEL, RNF115, RNF2, RNPC3, RO60, ROR1, RORC, RPAP2, RPE65, RPF1, RPL5, RPRD2, RPS27, RPTN, RSBN1, RTCA, RUMY2, RUMY4, RUSC1, RWDD3, RXFP4, RXRG, S100A1, S100A10, S100A11, S100A12, S100A13, S100A14, S100A16, S100A2, S100A3, S100A4, S100A5, S100A6, S100A7, S100A7A, S100A8, S100A9, S1PR1, SAMD13, SASS6, SCAMP3, SCNM1, SCYL3, SDHC, SEC16B, SEC22B, SELE, SELENBP1, SELL, SELP, SEMA4A, SEMA6C, SERBP1, SERPINC1, SETDB1, SF3B4, SFT2D2, SGIP1, SH2D1B, SH2D2A, SH3GLB1, SHC1, SHCBP1L, SHE, SIKE1, SLAMF1, SLAMF6, SLAMF7, SLAMF8, SLAMF9, SLC16A1, SLC16A4, SLC19A2, SLC22A15, SLC25A24, SLC25A44, SLC27A3, SLC30A7, SLC35A3, SLC35D1, SLC39A1, SLC44A3, SLC44A5, SLC50A1, SLC6A17, SLC71A1, SLC9C2, SMCP, SMG5, SMG7, SNAPIN, SNX27, SNX7, SOAT1, SORT1, SPAG17, SPATA46, SPRR1A, SPRR1B, SPRR2A, SPRR2B, SPRR2D, SPRR2E, SPRR2F, SPRR2G, SPRR3, SPRR4, SPTA1, SRGAP2B, SRSF11, SSR2, SSX2IP, ST6GALNAC3, ST6GALNAC5, ST7L, STRIP1, STX6, STXBP3, SUCO, SV2A, SWT1, SYCP1, SYDE2, SYPL2, SYT11, SYT6, TACSTD2, TADA1, TAF13, TAFA3, TAGLN2, TARS2, TBX15, TBX19, TCHH, TCHHL1, TDRD10, TDRD5, TDRKH, TEDDM1, TENT5C, TEX35, TGFBR3, THBS3, THEM4, THEM5, TIPE2, TIPRL, TLCD4, TLCD4-RWDD3, TM2D1, TMCO1, TMED5, TMEM167B, TMEM79, TMOD4, TNFAIP8L2-SCNM1, TNFSF18, TNFSF4, TNN, TNNI3K, TNR, TOMM40L, TOR1AIP1, TOR1AIP2, TOR3A, TPM3, TPR, TRIM33, TRIM45, TRIM46, TRMT13, TRMT1L, TSACC, TSEN15, TSHB, TSPAN2, TSTD1, TTC24, TTF2, TTLL7, TUFT1, TXNIP, TYW3, UAP1, UBAP2L, UBE2Q1, UBE2U, UBL4B, UBQLN4, UCHL5, UCK2, UFC1, UHMK1, USF1, USP1, USP21, USP33, VAMP4, VANGL1, VANGL2, VAV3, VCAM1, VHLL, VPS45, VPS72, VSIG8, VTCN1, WARS2, WDR3, WDR47, WDR77, WLS, WNT2B, XCL1, XCL2, XPR1, YY1AP1, ZBTB37, ZBTB7B, ZNF326, ZNF644, ZNF648, ZNF687, ZNF697, ZNHIT6, ZRANB2, ZZZ3

Column: 41421_2024_742_MOESM2_ESM.xlsx-Supplenebtary_Table_2d-13q14_2
Genes (225): AKAP11, ALG11, ALG5, ALOX5AP, AMER2, ARL11, ATP12A, ATP7B, ATP8A2, B3GLCT, BORA, BRCA2, C1QTNF9, C1QTNF9B, CAB39L, CBY2, CCDC122, CCDC169, CCDC169-SOHLH2, CCDC70, CCNA1, CDADC1, CDK8, CDX2, CKAP2, CLN5, CNMD, COG3, COG6, COMMD6, CPAP, CPB2, CRYL1, CSNK1A1L, CYSLTR2, DACH1, DCLK1, DGKH, DHRS12, DIAPH3, DIS3, DLEU7, DNAJC15, EBPL, EDNRB, EEF1AKMT1, ELF1, ENOX1, EPSTI1, ERICH6B, ESD, EXOSC8, FAM124A, FAM216B, FBXL3, FGF9, FLT1, FLT3, FNDC3A, FOXO1, FREM2, FRY, GJA3, GJB2, GJB6, GPALPP1, GPC5, GPC6, GPR12, GSX1, GTF2F2, GTF3A, HMGB1, HNRNPA1L2, HSPH1, HTR2A, IFT88, IL17D, INTS6, ITM2B, KATNAL1, KBTBD6, KBTBD7, KCNRG, KCTD12, KCTD4, KL, KLF12, KLF5, KLHL1, KPNA3, LACC1, LATS2, LCP1, LHFPL6, LMO7, LNX2, LPAR6, LRCH1, MAB21L1, MED4, MEDAG, MICU2, MIPEP, MLNR, MPHOSPH8, MRPL57, MRPS31, MTIF3, MTMR6, MTRF1, MTUS2, MYCBP2, MZT1, N4BP2L1, N4BP2L2, NAA16, NBEA, NDFIP2, NEK3, NEK5, NHLRC3, NUDT15, NUFIP1, NUP58, OBI1, OLFM4, PABPC3, PAN3, PARP4, PCDH17, PCDH20, PCDH8, PCDH9, PDS5B, PDX1, PHF11, PIBF1, POLR1D, POMP, POSTN, POU4F1, PROSER1, PRR20A, PRR20B, PRR20C, PRR20D, PRR20E, PSPC1, RASL11A, RB1, RBM26, RCBTB1, RCBTB2, RFC3, RFXAP, RGCC, RNASEH2B, RNF17, RNF6, RPL21, RUBCNL, RXFP2, SACS, SAP18, SCEL, SERP2, SERPINE3, SERTM1, SETDB2, SGCG, SHISA2, SIAH3, SKA3, SLAIN1, SLC25A15, SLC25A30, SLC46A3, SLC7A1, SLITRK1, SLITRK5, SLITRK6, SMAD9, SOHLH2, SPART, SPATA13, SPRY2, SPRYD7, STARD13, STOML3, SUCLA2, SUGT1, SUPT20H, TBC1D4, TDRD3, TEX26, THSD1, TMEM272, TNFRSF19, TNFSF11, TPT1, TPTE2, TRIM13, TRPC4, TSC22D1, TTL, TUBA3C, UBL3, UCHL3, UFM1, URAD, USP12, USPL1, UTP14C, VPS36, VWA8, WASF3, WBP4, WDFY2, XPO4, ZAR1L, ZC3H13, ZDHHC20, ZMYM2, ZMYM5

Column: 41421_2024_742_MOESM2_ESM.xlsx-Supplenebtary_Table_2d-19p13_2
Genes (328): ABHD17A, ACER1, ACP5, ACSBG2, ACTL9, ADAMTS10, ADAMTSL5, ADAT3, ADGRE1, ALKBH7, AMH, ANGPTL4, ANGPTL6, ANGPTL8, ANKRD24, AP1M2, AP3D1, APBA3, APC2, ARHGEF18, ARRDC5, ATCAY, ATG4D, ATP5F1D, ATP8B3, BEST2, BTBD2, C19orf25, C19orf38, C3, CACTIN, CAMSAP3, CAPS, CARM1, CATSPERD, CBARP, CCDC159, CCL25, CD209, CD320, CD70, CDC37, CDKN2D, CELF5, CERS4, CHAF1A, CIRBP, CLEC4G, CLEC4M, CLPP, CNN1, COL5A3, CRB3, CREB3L3, CSNK1G2, CTXN1, DAPK3, DAZAP1, DENND1C, DHPS, DIRAS1, DNM2, DNMT1, DOCK6, DOHH, DOT1L, DPP9, DUS3L, EBI3, ECSIT, EEF2, EFNA2, EIF3G, ELAVL1, ELAVL3, ELOF1, EPOR, EVI5L, FAM174C, FBN3, FBXL12, FBXW9, FCER2, FDX2, FEM1A, FSD1, FUT3, FUT5, FUT6, FZR1, GADD45B, GAMT, GET3, GIPC3, GNA11, GNA15, GNG7, GPR108, GPX4, GTF2F1, HDGFL2, HMG20B, HNRNPM, HOOK2, HSD11B1L, ICAM1, ICAM3, ICAM4, ICAM5, ILF3, INSR, IZUMO4, JSRP1, JUNB, KANK2, KANK3, KDM4B, KEAP1, KHSRP, KLF16, KRI1, LDLR, LINGO3, LMNB2, LONP1, LRG1, LRRC8E, LSM7, MAN2B1, MAP2K2, MAP2K7, MATK, MBD3, MBD3L1, MBD3L2, MBD3L3, MBD3L4, MBD3L5, MCEMP1, MCOLN1, MEX3D, MFSD12, MICOS13, MIDN, MKNK2, MLLT1, MOB3A, MPND, MRPL4, MRPL54, MUC16, MYDGF, MYO1F, NCLN, NDUFA11, NDUFA7, NDUFS7, NFIC, NMRK2, NRTN, OAZ1, ODAD3, OLFM2, ONECUT3, OR1M1, OR2Z1, OR7D2, OR7D4, OR7E24, OR7G1, OR7G2, OR7G3, P2RY11, PCP2, PCSK4, PDE4A, PEAK3, PET100, PEX11G, PIAS4, PIN1, PIP5K1C, PLEKHJ1, PLIN3, PLIN4, PLIN5, PLK5, PLPPR2, PNPLA6, PPAN, PPAN-P2RY11, PRAM1, PRKCSH, PRR22, PSPN, PTPRS, QTRT1, RAB11B, RAB3D, RANBP3, RAVER1, RAX2, RDH8, REEP6, RETN, REXO1, RFX2, RGL3, RPL36, RPS15, RPS28, S1PR2, S1PR4, S1PR5, SAFB, SAFB2, SAXO5, SBNO2, SCAMP4, SEMA6B, SF3A2, SGTA, SH2D3A, SH3GL1, SHD, SHFL, SIRT6, SLC25A23, SLC25A41, SLC39A3, SLC44A2, SMARCA4, SMIM24, SNAPC2, SPC24, SPPL2B, STAP2, STK11, STXBP2, SWSAP1, TBXA2R, TCF3, TEKTIP1, THOP1, TICAM1, TIMM13, TIMM29, TIMM44, TINCR, TIPE1, TJP3, TLE2, TLE5, TLE6, TMED1, TMEM205, TMIGD2, TMPRSS9, TNFSF14, TNFSF9, TNPO2, TRAPPC5, TRIP10, TRIR, TSPAN16, TUBB4A, TYK2, UBL5, UBXN6, UHRF1, UQCR11, VAV1, VMAC, WDR83, WDR83OS, XAB2, YIPF2, YJU2, ZBTB7A, ZFR2, ZGLP1, ZNF121, ZNF136, ZNF177, ZNF20, ZNF266, ZNF317, ZNF358, ZNF414, ZNF426, ZNF433, ZNF439, ZNF44, ZNF440, ZNF441, ZNF442, ZNF443, ZNF490, ZNF491, ZNF554, ZNF555, ZNF556, ZNF557, ZNF558, ZNF559, ZNF559-ZNF177, ZNF560, ZNF561, ZNF562, ZNF563, ZNF564, ZNF57, ZNF625, ZNF627, ZNF653, ZNF69, ZNF699, ZNF700, ZNF709, ZNF763, ZNF77, ZNF791, ZNF799, ZNF823, ZNF844, ZNF846, ZNF878, ZNRF4

Column: 41421_2024_742_MOESM2_ESM.xlsx-Supplenebtary_Table_2d-1q21_1
Genes (154): ADAM30, ADORA3, AHCYL1, AKNAD1, ALX3, AMIGO1, AMPD1, AMPD2, ANKRD34A, ANKRD35, AP4B1, ATP1A1, ATP5PB, ATXN7L2, BCAS2, BCL2L15, C1orf162, CAPZA1, CASQ2, CD101, CD160, CD2, CD53, CD58, CELSR2, CEPT1, CFAP276, CHI3L2, CHIA, CIMAP3, CLCC1, CSDE1, CSF1, CTTNBP2NL, CYB561D1, DCLRE1B, DDX20, DENND2C, DENND2D, DRAM2, EEIG2, ELAPOR1, EPS8L3, FNDC7, GDAP2, GNAI3, GNAT2, GPHRA, GPHRB, GPR61, GPSM2, GSTM1, GSTM2, GSTM3, GSTM4, GSTM5, HAO2, HENMT1, HIPK1, HJV, HMGCS2, HSD3B1, HSD3B2, IGSF3, INKA2, ITGA10, KCNA10, KCNA2, KCNA3, KCNC4, KCND3, LAMTOR5, LIX1L, LRIF1, LRIG2, MAB21L3, MAGI3, MAN1A2, MOV10, MYBPHL, NBPF10, NBPF11, NBPF4, NBPF6, NBPF9, NGF, NHLH2, NOTCH2, NRAS, NUDT17, OLFML3, OVGP1, PDE4DIP, PDZK1, PEX11B, PHGDH, PHTF1, PIAS3, POLR3C, POLR3GL, PPIAL4A, PPIAL4C, PPIAL4G, PPM1J, PROK1, PRPF38B, PSMA5, PSRC1, PTGFRN, PTPN22, RAP1A, RBM15, RBM8A, REG4, RHOC, RNF115, RSBN1, RUMY2, RUMY4, SEC22B, SIKE1, SLC16A1, SLC16A4, SLC22A15, SLC6A17, SORT1, SPAG17, SRGAP2B, ST7L, STRIP1, STXBP3, SYCP1, SYPL2, SYT6, TAF13, TAFA3, TBX15, TENT5C, TMEM167B, TRIM33, TRIM45, TSHB, TSPAN2, TTF2, TXNIP, UBL4B, VANGL1, VTCN1, WARS2, WDR3, WDR47, WDR77, WNT2B, ZNF697

Column: 41421_2024_742_MOESM2_ESM.xlsx-Supplenebtary_Table_2d-10q23_33
Genes (258): ABCC2, ABLIM1, ACSL5, ACSM6, ACTA2, ACTR1A, ADD3, ADIRF, ADRA2A, ADRB1, AFAP1L2, ALDH18A1, ANKRD1, ANKRD2, ANKRD22, ANXA11, ARHGAP19, ARL3, ARMH3, AS3MT, ATAD1, ATP5MK, ATRNL1, AVPI1, BBIP1, BLNK, BLOC1S2, BMPR1A, BORCS7, BTAF1, BTRC, C10orf62, C10orf95, CALHM1, CALHM2, CALHM3, CASP7, CC2D2B, CCDC172, CCDC186, CCNJ, CCSER2, CDHR1, CEP55, CFAP43, CFAP58, CH25H, CHUK, CNNM1, CNNM2, COL17A1, COX15, CPEB3, CPN1, CRTAC1, CUEDC2, CUTC, CWF19L1, CYP17A1, CYP26A1, CYP26C1, CYP2C18, CYP2C19, CYP2C8, CYP2C9, DCLRE1A, DLG5, DNMBP, DNTT, DPCD, DUSP5, DYDC1, DYDC2, EIF5AL1, ELOVL3, ENTPD1, ENTPD7, ERLIN1, EXOC6, EXOSC1, FAM25A, FAS, FBXL15, FBXW4, FFAR4, FGF8, FGFBP3, FHIP2A, FRA10AC1, FRAT1, FRAT2, GBF1, GFRA1, GHITM, GLUD1, GOLGA7B, GOT1, GPAM, GPR15LG, GRID1, GSTO1, GSTO2, HABP2, HECTD2, HELLS, HHEX, HIF1AN, HOGA1, HPS1, HPS6, HPSE2, HTR7, IDE, IFIT1, IFIT1B, IFIT2, IFIT3, IFIT5, INA, ITPRIP, KAZALD1, KCNIP2, KCNMA1, KIF11, KIF20B, KLLN, LBX1, LCOR, LDB1, LDB3, LGI1, LIPA, LIPF, LIPJ, LIPK, LIPM, LIPN, LOXL4, LRIT1, LRIT2, LZTS2, MARVELD1, MAT1A, MINPP1, MMRN2, MMS19, MORN4, MRPL43, MXI1, MYOF, NDUFB8, NEURL1, NFKB2, NHLRC2, NKX2-3, NOC3L, NOLC1, NPM3, NRAP, NRG3, NT5C2, NUTM2A, NUTM2D, OGA, OPALIN, OPN4, PANK1, PAPSS2, PAX2, PCGF5, PCGF6, PDCD11, PDCD4, PDE6C, PDLIM1, PDZD7, PGAM1, PI4K2A, PIK3AP1, PITX3, PKD2L1, PLAC9, PLCE1, PLEKHS1, PNLIPRP3, POLL, POLR3A, PPIF, PPP1R3C, PPRC1, PRXL2A, PSD, PTEN, PYROXD2, R3HCC1L, RBM20, RBP4, RGR, RNLS, RPP30, RPS24, RRP12, SCD, SEC31B, SEMA4G, SFR1, SFRP5, SFTPA1, SFTPA2, SFTPD, SFXN2, SFXN3, SH2D4B, SH3PXD2A, SHLD2, SHOC2, SLC16A12, SLC25A28, SLC35G1, SLC68A1, SLF2, SLIT1, SLK, SMC3, SMNDC1, SNCG, SORBS1, SORCS1, SORCS3, STAMBPL1, STN1, SUFU, TAF5, TBC1D12, TCF7L2, TCTN3, TDRD1, TECTB, TLL2, TLX1, TM9SF3, TNKS2, TRIM8, TRUB1, TSPAN14, UBTD1, VTI1A, VWA2, WAPL, WBP1L, WNT8B, XPNPEP1, ZCCHC24, ZDHHC16, ZDHHC6, ZFYVE27, ZMIZ1, ZNF518A

Column: 41421_2024_742_MOESM2_ESM.xlsx-Supplenebtary_Table_2d-10q26_3
Genes (275): ABCC2, ABLIM1, ABRAXAS2, ACADSB, ACSL5, ACSM6, ACTR1A, ADAM12, ADAM8, ADD3, ADGRA1, ADRA2A, ADRB1, AFAP1L2, ALDH18A1, ANKRD2, ARHGAP19, ARL3, ARMH3, ARMS2, AS3MT, ATE1, ATP5MK, ATRNL1, AVPI1, BAG3, BBIP1, BCCIP, BLNK, BLOC1S2, BNIP3, BORCS7, BTBD16, BTRC, BUB3, C10orf120, C10orf62, C10orf88, C10orf90, C10orf95, CACUL1, CALHM1, CALHM2, CALHM3, CALY, CASP7, CC2D2B, CCDC172, CCDC186, CCNJ, CFAP43, CFAP46, CFAP58, CHST15, CHUK, CLRN3, CNNM1, CNNM2, COL17A1, COX15, CPN1, CPXM2, CRTAC1, CTBP2, CUEDC2, CUTC, CUZD1, CWF19L1, CYP17A1, CYP2C18, CYP2C19, CYP2C8, CYP2C9, CYP2E1, DCLRE1A, DENND10, DHX32, DMBT1, DNMBP, DNTT, DOCK1, DPCD, DPYSL4, DUSP5, DUX4, EBF3, ECHS1, EDRF1, EEF1AKMT2, EIF3A, ELOVL3, EMX2, ENO4, ENTPD1, ENTPD7, ERLIN1, EXOSC1, FAM204A, FAM24A, FAM24B, FAM53B, FANK1, FBXL15, FBXW4, FGF8, FGFR2, FHIP2A, FOXI2, FRAT1, FRAT2, FRG2B, FUOM, GBF1, GFRA1, GLRX3, GOLGA7B, GOT1, GPAM, GPR26, GRK5, GSTO1, GSTO2, HABP2, HELLS, HIF1AN, HMX2, HMX3, HOGA1, HPS1, HPS6, HPSE2, HSPA12A, HTRA1, IKZF5, INA, INPP5A, INPP5F, INSYN2A, ITPRIP, JAKMIP3, KAZALD1, KCNIP2, KCNK18, KNDC1, LBX1, LCOR, LDB1, LHPP, LOXL4, LRRC27, LZTS2, MARVELD1, MCMBP, MGMT, MKI67, MMP21, MMS19, MORN4, MRPL43, MTG1, MXI1, NANOS1, NDUFB8, NEURL1, NFKB2, NHLRC2, NKX1-2, NKX2-3, NKX6-2, NOLC1, NPM3, NPS, NRAP, NSMCE4A, NT5C2, OAT, OGA, OPALIN, PAOX, PAX2, PCGF6, PDCD11, PDCD4, PDLIM1, PDZD7, PDZD8, PGAM1, PI4K2A, PIK3AP1, PITX3, PKD2L1, PLEKHA1, PLEKHS1, PLPP4, PNLIP, PNLIPRP1, PNLIPRP2, PNLIPRP3, POLL, PPP2R2D, PPRC1, PRAP1, PRDX3, PRLHR, PSD, PSTK, PTPRE, PWWP2B, PYROXD2, R3HCC1L, RAB11FIP2, RBM20, RGS10, RRP12, SCD, SEC23IP, SEC31B, SEMA4G, SFR1, SFRP5, SFXN2, SFXN3, SFXN4, SH3PXD2A, SHOC2, SHTN1, SLC18A2, SLC25A28, SLC68A1, SLF2, SLIT1, SLK, SMC3, SMNDC1, SORBS1, SORCS1, SORCS3, SPMIP5, SPRN, STK32C, STN1, SUFU, SYCE1, TACC2, TAF5, TCERG1L, TCF7L2, TCTN3, TDRD1, TECTB, TEX36, TIAL1, TLL2, TLX1, TM9SF3, TRIM8, TRUB1, TUBGCP2, UBTD1, UROS, UTF1, VAX1, VENTX, VTI1A, VWA2, WBP1L, WDR11, WNT8B, XPNPEP1, ZDHHC16, ZDHHC6, ZFYVE27, ZNF511, ZNF518A, ZRANB1
